Gene lists read by software from the paper's tables and supplementary files (Rummagene). Names were converted to human gene symbols, whatever the organism studied; row order is not kept.

Genes (13): ADCY3, BCDIN3D, DRC4, FTO, GAPDH, GIPR, IRX3, IRX5, MC4R, MLN, SH2B1, SULT1A1, VPS45
Column: mmc1.pdf-1-Gene_Use_sgRNA

Paper: PMC13815213
